Paper: PMC3342233
Source: Rummagene, which extracts columns of genes from supplementary tables. Genes are given as human symbols even where the study used another organism, and not in the table's order.

Column: 1477-5956-10-24-S6.DOC-0-Gene_symbol
Caption: In comparison with the results obtained using proteomics (summarized in Additional file **6**)  Additional file 6Table S3 Comparison of the fold changes for protein abundance observed by 2-DE gel analysis and mRNA level obtained by real-time RT-PCR in trachea tissues  Click here for file
Genes (6): ANXA1, ANXA2, HSPB1, LMNA, PKM, VIM

Column: 1477-5956-10-24-S9.DOC-0-Gene_symbol
Caption: software 7.5 (Primer Biosoft International). Information on the primers is listed in Additional file **9**  Additional file 9Table S6 The primers of Real-time RT-PCR  Click here for file
Genes (11): ACP1, ANXA1, ANXA2, ANXA5, APOA1, HSPB1, LMNA, PCK2, PKM, SOD2, VIM
